Source: Rummagene, which extracts columns of genes from supplementary tables. Genes are given as human symbols even where the study used another organism, and not in the table's order.

Genes (18): HAND1 LRTM3 TLL1 EVC SVEP1 TBX5 ODAD2 EYS EVC2 ANKRD11 LHX2 WDR35 COL5A1 HAND2 SMARCC1 BBS2 INVS FTO
Column: 12920_2025_2191_MOESM1_ESM.docx-0-Genes_Enriched_in_CHD_Cohort

Genes (13): PHGDH COL5A1 KANSL1 TAB2 EVC2 DDX11 GATA5 FKTN NPHP3 EYS PPL NOTCH2 SEMA3E
Column: 12920_2025_2191_MOESM1_ESM.docx-1-Gene

Genes (16): DNAAF19 TAB2 EYS COL5A1 PPL GATA5 KANSL1 SEMA3E PHGDH EVC2 DDX11 EFTUD2 FKTN NPHP3 NOTCH2 GPC6
Column: 12920_2025_2191_MOESM1_ESM.docx-2-Gene

Genes (44): CRELD1 TFAP2E B3GALT6 KDM5B PLOD1 WDR35 TGFBR2 ABCD3 STAMBP LEFTY2 SOS1 TTC21B RIT1 RABGAP1L ARID1A ATIC DNAH14 LRP2 PEX13 COL5A2 RBM8A CUL3 POGZ CFC1 PHGDH BBS5 NRAS NPHP4 ACVR2B RAF1 PBX1 ZEB2 DNAH6 NOTCH2 RPS7 RPL5 COL3A1 CTNNB1 SF3B4 ECE1 LBR SKI RPL11 ITSN2
Column: 12920_2025_2191_MOESM1_ESM.docx-3-CHD_Gene_Set

Genes (45): FLT4 CD96 ARL13B FOXC1 NKX2-5 HAND2 PITX2 TCOF1 EOGT NAA15 AFG1L RSPH4A BBS7 KDR RPS10 SOX2 RAB23 IFT122 NSD1 EVC SH3PXD2B PKD2 DNAH5 RPL35A CCDC39 EVC2 U2SURP HAND1 NIPBL NPHP3 ARHGAP31 IFT80 BBS12 FBN2 NEK1 CITED2 SMARCC1 RSPH9 EYS TBX18 WDR19 TFAP2B GJA1 TLL1 FIG4
Column: 12920_2025_2191_MOESM1_ESM.docx-3-CHD_Gene_Set_1

Genes (45): CHST3 PEX1 SHH RPS24 RECQL4 INVS NOTCH1 NODAL BBS9 TGFBR1 ESCO2 NR6A1 DNAI1 DNAH11 RAD21 HOXA1 DYNC2I1 SVEP1 EHMT1 BRAF TBX20 COL5A1 ARID1B GATA4 FKTN ZFPM2 GLI3 ELN KAT6B CHD7 NME8 ROR2 ODAD2 LHX2 CDK13 CEP41 TWIST1 NKX2-6 KAT6A ACTB FGFR1 SEMA3E COL1A2 TAB2 TSC1
Column: 12920_2025_2191_MOESM1_ESM.docx-3-CHD_Gene_Set_2

Genes (45): B3GLCT DYNC2H1 PTPN11 AHNAK DNAL1 DHCR7 DNAAF2 MEIS2 ABCC9 HRAS DLL4 MGP TBX5 PPP1R12A RPS26 B3GAT3 PTEN GANAB FGF8 FLT1 KMT2D CACNA1C CDKN1C LRTM3 GPC6 CHD4 SMC3 SHOC2 ETS1 MYH6 CBL DDX11 MYRF CEP57 CEP290 TBX3 SLCO1B3 MED13L UBR1 KRAS HDAC7 BBS1 COL2A1 KMT2A BBS10
Column: 12920_2025_2191_MOESM1_ESM.docx-3-CHD_Gene_Set_3

Genes (45): KIF7 FOXF1 RPS17 SMAD2 DNAAF1 BBS4 TSC2 SETBP1 IRX5 CLUH STRA6 IFT140 NFATC1 NF1 CCDC40 PPL MAP2K1 NEK8 RAI1 FTO KANSL1 ANKRD11 EFTUD2 SMAD4 SMAD6 KRT13 DNAAF19 MKS1 NR2F2 SALL1 PKD1 SMARCE1 DNAI2 SOX9 BBS2 GATA6 G6PC3 FOXC2 SMAD3 NGFR FBN1 ZFR2 CREBBP COL1A1 RPGRIP1L
Column: 12920_2025_2191_MOESM1_ESM.docx-3-CHD_Gene_Set_4

Genes (44): TBX1 MKKS ASXL1 RBM10 ADNP ODAD1 DDX3X DNAAF3 FMR1 GDF1 EP300 COX7B BCOR KLF2 PCBP3 SMARCB1 SON DGCR2 GPC3 PQBP1 JAG1 LTBP4 SMS OFD1 GATA5 PKDREJ ODAD3 MEGF8 RYR1 MID1 ZIC3 MED12 NSDHL RPS19 CACNA1A LZTR1 MAP2K2 SMARCA4 KDM6A HCCS RBFOX2 DOCK6 FLNA ADAMTS10
Column: 12920_2025_2191_MOESM1_ESM.docx-3-CHD_Gene_Set_5

Genes (47): BCL2 AANAT CHPT1 ANKLE2 AXDND1 ADGRD1 ASCC3 ADGRE2 LRTM3 C2CD4A CCDC3 ARHGAP39 ARL15 CAPZA1 CALHM1 AAGAB AFDN ADCY5 ARHGEF37 BLVRA ATP11A CACNG2 CHI3L2 CCR5 AGTPBP1 APCDD1 AHNAK ACOXL IFT38 ASB3 CBY2 C1QL1 ARMCX5 CENPE CACHD1 ABLIM2 C12orf43 ARMS2 CD2AP CALML4 COX10 CCT6A CCDC146 ARF1 CLUH CDC37L1 CGGBP1
Column: 12920_2025_2191_MOESM1_ESM.docx-4-Control_Gene_Set

Genes (47): FAM47A GABRA2 EYS FAM184A GLYATL2 GPR180 EVI5L EML4 GHR GRHPR GLIPR1L2 GANAB CSMD3 FAM234A FBXW10B DCN FKRP FOXD1 GSTM2 DAPK3 DNAH6 ESPNL GATAD1 GAS2 GTPBP10 GNRH1 ETDC ESX1 FFAR4 GLP1R EQTN GPR155 EFCAB8 GLI1 CXorf65 FUT7 FNDC9 GALNS EMILIN3 CPVL CROT E2F8 EIF2AK1 DIPK1A FANCD2 ELF1 DNAH14
Column: 12920_2025_2191_MOESM1_ESM.docx-4-Control_Gene_Set_1

Genes (46): IMMP1L MAZ LOC101059915 HABP2 LAMC1 KLHL3 MON1B MISP INPP5F HSPH1 HMGXB4 LGALSL ITGAV HMCN2 LRRN3 KCNH8 LDLRAD4 LIAS KIF26A MAPK6 HBE1 MELK METTL16 KBTBD13 HIP1 HAPLN1 MKKS KCNK2 MED24 IRF2 KLF2 ITSN2 HMCN1 HS3ST5 LRRC2 KRT74 LY6K LINGO1 KLF18 KRT13 HSF4 KLKB1 MPPED1 JUN LDHB KLHDC7A
Column: 12920_2025_2191_MOESM1_ESM.docx-4-Control_Gene_Set_2

Genes (47): PRSS23 ODAD1 NTN4 NECTIN1 MYRF PSMA3 OMA1 OR2M2 NR6A1 NAA25 PPL NCAPH PIGX POU6F1 PDE7B PKDREJ MYRIP NUBP1 PPP2R2C OR5M3 PAPSS1 MYSM1 PPP1CA ODAD3 MRGPRX3 PGR NGFR PML PXT1 PCSK6 POLA1 PWWP3B PRKAG2 PUS3 PPP3CC PTGER3 NLRC3 OR52A1 PGAM2 ORC1 NEK6 PSMD14 POTEM PTPRG OCEL1 NUP107 ODAD2
Column: 12920_2025_2191_MOESM1_ESM.docx-4-Control_Gene_Set_3

Genes (47): SLCO1B3 SYNPR RABGAP1L STX6 SVEP1 SNRNP27 TBATA STYXL1 SPDYE9 SELENOP ST8SIA4 SP100 SPSB2 RYR1 SLC26A11 RRBP1 RASSF10 RNF166 SNRPC SH2B1 TANGO2 RBM47 RPN2 SLC7A9 RASA2 RCC1L SLC47A2 RARRES2 SYNC SPEGNB SOX6 SENP7 QPCT SLC16A12 RTCB RBM43 TDG STEAP3 SYNE3 SCN5A SUGCT ROBO1 RAB7A SIMC1 TFAP2E TBC1D15 QSOX1
Column: 12920_2025_2191_MOESM1_ESM.docx-4-Control_Gene_Set_4

Genes (46): ZNF793 TPPP3 ZCCHC7 USE1 TMEM161B THSD1 TSPOAP1 ZNF283 TRPS1 TMEM38B ZFR2 TMEM204 TRAF3IP3 TFDP1 TMEM63A TMEM121 TGFBRAP1 TMEM108 TIMM23B WDR37 ZNF679 XXYLT1 TMIGD3 ZNF565 TRAK1 ZFP14 TP53RK TVP23C-CDRT4 ZNF521 TMEM196 TMEM269 TMEM131 TTC27 ZNF423 WDR41 VSIG2 XPC TMEM259 UGT1A8 SLC9D1 TTPA UCK2 ZFR ZC3H11B WFDC2 ZNF10
Column: 12920_2025_2191_MOESM1_ESM.docx-4-Control_Gene_Set_5

Paper: PMC12291376
